Gene lists read by software from the paper's tables and supplementary files (Rummagene). Names were converted to human gene symbols, whatever the organism studied; row order is not kept.

Genes (10): TBC1D14 RAB12 FAM13B TBC1D12 NR2C2 SIRT2 TLK2 HPR CD163L1 HDAC6
Column: fgene-12-755789.nxml--Gene
Caption: for the risk model (Figure 2), with the coefficient of each ATG listed in **Table 2**  Model informationCD163L1FAM13BHDAC6HPRNR2C2RAB12SIRT2TBC1D14TLK2TBC1D12

Paper: PMC8657766
